Gene lists read by software from the paper's tables and supplementary files (Rummagene). Names were converted to human gene symbols, whatever the organism studied; row order is not kept.

Genes (7): ATM, ATR, CD274, CTLA4, EGFR, HDAC9, VEGFA
Column: v1.xml-Table_2-Target

Paper: PMC8493937
